Paper: PMC7317242
Gene lists read by software from the paper's tables and supplementary files (Rummagene). Names were converted to human gene symbols, whatever the organism studied; row order is not kept.

Column: main.nxml--Primers
Caption: Primer 5.0 software was used to design mRNA-specific amplification primers for each target gene (**Table 2**)  Sequences of primers used in qPCRBMP4BMP8BBMPR2SMAD9ID4DNMT1DNMT3ADNMT3BTET1TET2TET3β-actin
Genes (11): BMP4, BMP8B, BMPR2, DNMT1, DNMT3A, DNMT3B, ID4, SMAD9, TET1, TET2, TET3

Column: mmc6.xlsx-Table_S5-Supplementary_Table_5_Selection_of_candidate_genes
Genes (74): ACP5, ACVRL1, ADGRL4, AEBP1, AGTR1, ANXA11, CCL22, CD248, CD63, CD79B, CKMT2, CLDN11, CLIP3, CMYA5, CSPG4, CX3CL1, DYRK1B, EDN3, ELN, FBN1, FCMR, FFAR2, FSTL1, G0S2, GM2A, GPT, GPX3, GPX7, GYG2, ID4, IRX6, KAT2A, KCNN4, KRT7, LEP, LIPG, MGST1, MMP23B, MOCS1, MRPS17, MYL9, NDUFS2, NOVA1, PDZRN3, PLA2R1, PLEKHG6, PTGER3, PTGIS, PTGR1, PTHLH, PTMS, RARRES2, RGN, RUNX1T1, SDHAF1, SEC31B, SERP2, SLC46A3, SOX17, SPSB3, SSC5D, ST6GALNAC6, SVIP, TAGLN, TBC1D1, TNS1, TSPAN31, TSPYL5, UCHL1, ZBP1, ZIC1, ZNF529, ZNF667, ZSCAN18

Column: mmc6.xlsx-Table_S5-Unnamed_1
Genes (162): ABTB1, ACKR3, ACP5, ACSS3, ADAM33, ADAMTS10, ADIRF, AFDN, AGAP1, AGTR1, ALKAL2, ARHGEF10, ARHGEF10L, BHMT2, C1QTNF9B, CACNA2D1, CADM3, CAMK1, CAMKK1, CCDC92, CKMT2, CLASRP, CLDN11, CNN3, CNR1, CNTFR, CNTN4, CRIM1, CRTAC1, CSPG4, CYB5R3, CYP26B1, DAPK2, DDX17, DIO3, DOCK1, DPY19L2, DRC4, EBF3, EDN3, EFNB2, ENDOV, FAM50A, FBXL7, FNDC4, FOXC1, FZD8, GKAP1, GPC4, GPRASP1, GPRC5B, GPX4, GSE1, HSPA12A, ID4, INHBB, IRS2, KANK3, KCND3, KLF11, KLF15, KLHL29, LDLRAD4, LRATD2, MAGI1, MATN2, MEGF8, MEOX2, MGST1, MICU3, MLPH, MMP15, MPDZ, MTIF3, MYH11, MYO15B, MYO5C, NETO2, NFYB, NME1, NOVA1, NPDC1, NPR1, NPR2, NR3C2, NTRK3, OLFM1, OSCP1, P4HTM, PARD3B, PCOLCE2, PCSK2, PCYT2, PDE9A, PDK4, PDZD2, PLA2R1, PLAAT3, PLCB4, PLEKHH2, PLIN4, PLXNA4, POMT1, PPP1R14A, PPP1R1B, PRPSAP1, PTGER3, PTPRM, PTPRS, RAI2, RASAL2, RASD1, RASEF, RBPMS, RELN, RGN, ROBO3, RSPO3, RUSC2, SEMA6A, SEMA6C, SERP2, SH3BGRL2, SH3BP4, SHANK3, SHE, SIK2, SLC18A2, SLC2A4, SLC46A3, SLC60A1, SLC7A2, SNTG2, SNX9, SOCS2, SPEG, SPSB3, SVIP, SYBU, SYT15, TEAD1, THBS3, TMEFF2, TMEM47, TNS1, TRIM45, TSPAN31, TSPYL5, TTC28, TUB, UCHL1, WDSUB1, WTIP, ZNF135, ZNF329, ZNF347, ZNF385D, ZNF415, ZNF529, ZNF662, ZNF667, ZSCAN18

Column: mmc6.xlsx-Table_S5-Unnamed_2
Genes (23): ACP5, AGTR1, CKMT2, CLDN11, CSPG4, EDN3, ID4, MGST1, NOVA1, PLA2R1, PTGER3, RGN, SERP2, SLC46A3, SPSB3, SVIP, TNS1, TSPAN31, TSPYL5, UCHL1, ZNF529, ZNF667, ZSCAN18

Column: mmc6.xlsx-Table_S5-Unnamed_3
Genes (11): ACP5, CLDN11, ID4, NOVA1, PLA2R1, RGN, TNS1, TSPYL5, UCHL1, ZNF667, ZSCAN18

Column: mmc6.xlsx-Table_S5-Unnamed_4
Genes (8): EPB41L3, HIC1, IGFBP7, PER3, RAP1GAP, SFRP2, SLIT2, UCHL1

Column: mmc4.xlsx-Table_S3-Supplementary_Table_3_Differentially_expressed_genes
Genes (688): A2ML1, AADAT, ABCA10, ABCA6, ABCA8, ABCA9, ABCB11, ABI3BP, ABLIM3, ACAA2, ACACB, ACKR1, ACO1, ACOT1, ACOX2, ACRV1, ACSBG2, ACSM5, ACSS3, ACVR1C, ADAM33, ADCY5, ADD3, ADGRG2, ADH1A, ADHFE1, ADIRF, ADRA1B, ADRA2B, AFF3, AGMO, AGTR1, AKR1C1, AKR1C2, AKR1C3, ALDH1L1, ALDH6A1, ALKAL2, AMY2A, ANK2, ANKFN1, ANKRD30B, ANKRD45, ANO3, ANO4, AOC3, APOB, APOD, AQP6, AR, ARFGEF3, ARHGAP20, ARHGDIG, ARL4D, AS3MT, ASPA, ASPG, ATP2B2, B3GALT1, B3GALT5, B4GALT6, BCHE, BEND7, BHMT, BHMT2, BIRC7, BMP4, BMX, BRINP3, BSND, BTBD8, C14orf39, C19orf18, C1QTNF7, C1QTNF9B, C1orf115, C20orf203, C4BPB, C8orf48, CA8, CAB39L, CACNA2D1, CACNA2D2, CADM2, CADM3, CALHM5, CAMK2N2, CAPN11, CAVIN2, CC2D2B, CCDC62, CCDC68, CCDC89, CCM2L, CCNI2, CCNJL, CD34, CD47, CDH19, CDNF, CDO1, CEACAM1, CECR2, CEP126, CES1, CFAP20DC, CFAP70, CFAP91, CFHR3, CHI3L1, CHRDL1, CHST5, CIMIP6, CKMT2, CLCN4, CLCNKB, CLDN11, CLDN2, CLDN5, CLEC2L, CLGN, CLMN, CLU, CLYBL, CMTM5, CNKSR2, CNR1, CNRIP1, CNTD1, CNTFR, CNTN2, CNTN3, CNTN4, CNTNAP2, COL28A1, COQ8A, CORO2B, CPAMD8, CPED1, CRHBP, CRHR2, CRTAC1, CTNNA2, CTSF, CUBN, CXCL13, CYBRD1, CYS1, CYSTM1, DAPK2, DAW1, DCHS2, DDR2, DEPTOR, DGKB, DHH, DIO3, DIPK2B, DIXDC1, DLEC1, DMGDH, DNAAF11, DNALI1, DNM3, DOCK3, DRD1, DRICH1, DTNA, DTX1, DYNC1I1, EBF1, EBF3, ECRG4, EDA, EDN3, EDNRB, EEPD1, EFHD1, ENPP1, ENPP3, ENPP5, ENTREP1, EPB42, EPHA5, EPHA7, ERVFRD-1, ETFRF1, FAM13A, FAM149A, FAM180A, FAM184A, FAM216B, FAM47E, FAT3, FBLN2, FBLN5, FCGR3B, FCRLA, FERMT2, FGF12, FGF2, FGF9, FGFBP2, FHL1, FHL5, FIGN, FMO2, FMO5, FNDC4, FOSB, FOXC1, FRAS1, FRY, FXYD1, FZD4, GABRA2, GABRA4, GABRQ, GAL3ST1, GALNT13, GALNT8, GALR1, GAS2, GGN, GHR, GKAP1, GLDN, GLRB, GNAZ, GNG11, GOLGA8J, GOLGA8K, GOLGA8M, GOLGA8O, GOLGA8S, GOLGA8T, GPC2, GPC3, GPC4, GPC6, GPD1, GPR150, GPR63, GPRASP1, GPRC5B, GREB1L, GREM2, GRIK2, GRIK3, GRM4, GSN, GSTM2, GULP1, H1-3, H1-7, H2AC13, H2AC17, H2AC4, H2BC11, H2BC5, H3C12, H3C3, H3C4, H3C8, H4C3, HADH, HEY1, HIBADH, HMCN2, HOXA7, HOXB7, HOXD11, HPD, HPSE, HRCT1, HSPB2, HYKK, ICA1, ID4, IFI27, IFI6, IGFBP6, INHBB, IQCK, IQSEC3, IRF7, IRS2, ISG20, ISLR2, ISM1, ITGA7, IVD, JAM2, JPH4, KALRN, KANK3, KCNA1, KCNB1, KCNE2, KCNH8, KCNIP2, KCNQ4, KCNS2, KCNT2, KDM4E, KIAA0408, KIAA1549, KL, KLF15, KLHL23, KLK10, KRT222, KRT3, KRT6C, KSR2, KYNU, LAMA2, LCN6, LDB2, LGI4, LIFR, LINGO4, LIPE, LMCD1, LMOD1, LONRF2, LRIG1, LRP1B, LRRC2, LRRC34, LRRC36, LRRC61, LRRN4CL, LVRN, LY6D, LYPD1, MAGI2, MALRD1, MAMDC2, MAOB, MAP3K15, MAP6, MAS1L, MEOX2, MESP1, MESP2, MFAP5, MGLL, MGP, MGST1, MICU3, MISP, MLPH, MLXIPL, MMP12, MMP27, MMRN2, MPDZ, MPPED2, MRAP, MRAS, MTERF2, MTURN, MYEF2, MYH11, MYO5C, MYRIP, NAALAD2, NAALADL2, NAP1L3, NBEA, NDN, NECAB1, NEK5, NETO2, NIPSNAP3B, NLGN3, NME5, NNAT, NOS1, NOS2, NOSTRIN, NOVA1, NOX1, NPAS4, NPDC1, NPR1, NPR2, NPY1R, NPY5R, NR3C2, NRXN1, NRXN3, NTN4, NTRK3, ODAD2, OVCH1, PABPC5, PACRG, PAGE2B, PAK3, PARD3B, PAX5, PCDH18, PCDH19, PCDH20, PCDH9, PCDHA10, PCDHA3, PCDHA5, PCDHA6, PCDHGA2, PCOLCE2, PCSK2, PDE1A, PDE1B, PDE5A, PDE8B, PDE9A, PDGFD, PDK4, PDZD2, PDZD4, PEX11A, PGBD3, PGCKA1, PGM5, PGR, PHACTR3, PHYHD1, PHYHIP, PID1, PIP5K1B, PIWIL2, PKD1L2, PLA2G5, PLA2R1, PLAAT3, PLAC9, PLCB4, PLCXD3, PLEKHA6, PLEKHG7, PLEKHH1, PLEKHH2, PLG, PLIN4, PLN, PLP1, PLSCR4, PLXNA4, PMP2, PNPLA2, PNPLA7, PON1, POU2AF3, POU5F2, PPARG, PPM1E, PPP1R14A, PPP1R1B, PPP1R36, PPP1R9A, PRELP, PREX2, PRIMA1, PRKAR2B, PRKN, PROM1, PROX1, PRR15L, PRRG3, PRUNE2, PRX, PTGER3, PTPN5, PTPRS, PTPRT, RAB3C, RAB9B, RADIL, RAI2, RANBP3L, RAPGEF3, RASEF, RASGEF1C, RASSF9, RBM14-RBM4, RBM20, RBM46, RDH16, RDH5, RDM1, REEP2, RELN, RETREG1, RFTN2, RGN, RGS11, RIC3, RNF150, RNF183, ROBO3, ROPN1L, RORB, RORC, RPS6KA6, RRM2, RSPO3, RYR2, SALL2, SAXO3, SBSPON, SCML2, SCN11A, SCN7A, SCN9A, SELENBP1, SEMA3B, SEMA3E, SERP2, SERPINA5, SGCE, SH3BGRL2, SHANK3, SHC4, SHE, SHISA7, SLC12A3, SLC13A3, SLC16A1, SLC16A7, SLC19A3, SLC26A2, SLC28A3, SLC2A1, SLC2A4, SLC38A11, SLC38A5, SLC45A1, SLC46A3, SLC4A10, SLC60A1, SLC6A17, SLC7A2, SLCO1C1, SLITRK2, SLITRK5, SMAD9, SMCO3, SMIM10, SMOC1, SMPDL3A, SNTG2, SOAT2, SORBS1, SORBS2, SORCS1, SOX11, SOX5, SOX8, SPARCL1, SPATA6, SPMIP5, SPOCK1, SPOCK3, SPRR1A, SPRR1B, SPTBN1, SRMS, SSPN, SSTR1, STARD9, STXBP6, SULT4A1, SV2B, SYBU, SYDE2, SYNE3, SYT15, SYTL5, TAFA1, TBX15, TCEAL7, TCP11, TDRD10, TDRD6, TEKT2, TEKT3, TENM1, TESC, TFPI, TGFBR2, TGFBR3, TGM1, THRB, TIGD4, TIMP3, TLCD2, TLCD3B, TLE2, TLE6, TLN2, TMC2, TMEFF2, TMEM100, TMEM150C, TMEM158, TMEM178B, TMEM220, TMEM232, TMEM239, TMEM252, TMEM35A, TMEM37, TMEM52, TMPRSS11E, TMTC1, TNIP3, TNS1, TNS2, TNXB, TPO, TPPP3, TRABD2B, TRHDE, TRIM45, TRIM63, TRIM9, TRMT9B, TSC22D3, TSPAN12, TSPAN6, TSPAN7, TSPYL5, TTC34, TTC36, TTLL11, TUB, UBE2L6, UGT8, UNC5C, UNC79, USH2A, USP44, VIP, VIT, VXN, WNT7B, XKR9, XYLB, ZBTB47, ZCWPW2, ZDHHC11, ZDHHC15, ZFP2, ZFPM2, ZMAT1, ZNF135, ZNF208, ZNF254, ZNF285, ZNF334, ZNF345, ZNF385B, ZNF385D, ZNF404, ZNF415, ZNF43, ZNF471, ZNF493, ZNF536, ZNF540, ZNF541, ZNF571, ZNF583, ZNF610, ZNF662, ZNF665, ZNF667, ZNF676, ZNF677, ZNF681, ZNF711, ZNF728, ZNF737, ZNF91, ZSCAN18
